Paper: PMC8312632
Gene lists read by software from the paper's tables and supplementary files (Rummagene). Names were converted to human gene symbols, whatever the organism studied; row order is not kept.

Column: main.nxml--Gene; mmc2.xlsx-Table_S1-Table_S1_Candidate_breast_cancer_susceptibility_genes_identified_by_pleiotropy-guided_S-PrediXcan_analysis_includes_additional_details_not_in_main_Table_1
Caption: identified 14 candidate breast cancer susceptibility genes at the conjunction FDR < 0.05 threshold (**Table 1**)  Candidate breast cancer susceptibility genes identified by pleiotropy-guided S-PrediXcan analysisTranscriptome reference panel: GTEx breast (normal)|primary GWAS: overall BC risk (second GWAS: all invasive OC risk)ZSCAN29STRCP1AC011330.5STRCZNF276RGS19RNFT1C15orf65Transcriptome reference panel: TCGA breast (tumor)|primary GWAS: overall BC risk (second GWAS: all invasive OC risk)GMNCESRP2BHLHA15SCGB1D2Transcriptome reference panel: TCGA breast (tumor)|primary GWAS: ER-negative BC risk (second GWAS: HGSOC risk)ETAA1ATP8B4
Genes (12): ATP8B4, BHLHA15, ESRP2, ETAA1, GMNC, PIERCE2, RGS19, RNFT1, SCGB1D2, STRC, ZNF276, ZSCAN29
